Paper: PMC10770401
Gene lists read by software from the paper's tables and supplementary files (Rummagene). Names were converted to human gene symbols, whatever the organism studied; row order is not kept.

Column: 41598_2024_51210_MOESM1_ESM.xlsx-Table_S3-Table_S3_The_mean_abundance_and_tissue_specificity_of_identified_proteins
Caption: characteristics at baseline were observed among the chiglitazar, sitagliptin, and placebo treatment groups (Tables **S1**)  Supplementary Information 1
Genes (270): ITIH2, ITIH1, F12, APOH, F11, LPA, C4B, ACTN1, TUBA4A, APMAP, PROC, GSN, SHBG, CRP, GAPDH, PCYOX1, F13A1, BTD, GPLD1, CDC5L, FCGR3A, THBS1, MASP2, ADIPOQ, C6, LGALS3BP, HCN3, F9, SOD3, KRT9, C4BPB, PON1, C4A, CLK3, NEB, FGG, FERMT3, KLLN, CAP1, CA1, ZBTB42, CST3, IGFBP3, KRT74, PDIA3, CD5L, RBP4, HBE1, S100A9, KRT78, SERPINA6, SERPINA5, APOA1, HYI, PZP, MTMR1, KRT1, SELENOP, SERPING1, ALDOA, CFHR4, SERPINC1, LOC102724971, C1QA, APOC4, CLEC14A, HSPG2, F13B, ECM1, PRDX2, NRAP, MYL6, GSTP1, MYH9, SERPINF2, ITIH3, TUBA1B, KCNB2, C8G, C1R, KNG1, HSPB1, JCHAIN, AHSG, ILK, SERPINA3, HLA-A, ADARB1, C1RL, CWH43, MST1, PROS1, USP31, C7, C2, TF, FGB, APOC3, FETUB, DNAAF1, STBD1, MYH10, PON3, PIGR, CPB2, PPBP, TUBB1, APOM, LUM, FGA, CPN2, APOA4, ATXN1, TDRD7, KRT10, POTEE, CFH, C9, SERPINA7, ATIC, CLEC3B, IGLL5, APOF, IGF2, CFP, PGLYRP2, SAA2, LCAT, CD14, VTN, TTR, MBL2, ITIH4, PRG4, RBM44, IGFBP4, IGFALS, S100A8, HPR, C1QB, F2, CNDP1, PLG, AMBP, A2M, A1BG, HBA1, GC, ANTXR2, KIAA0753, F5, GGH, PFN1, F10, SAA1, CFHR3, HP, CTTN, SERPINF1, LBP, C3, APCS, TNXB, ZYX, CD44, H6PD, CFB, TPM4, GPX3, FCN3, FARS2, DYNC1LI1, IGLL1, SAC3D1, AFM, KRT2, ORM2, QSOX1, POLQ, FCN2, SERPINA10, CLU, PKM, BCHE, KRT36, APOB, CP, FLNA, CFD, SERPINA4, APOD, KLKB1, B2M, C1S, TNR, SERPIND1, R3HDM2, PPIA, TGFBI, FBLN1, IGL, TMSB4X, PDLIM1, RAP1B, EFEMP1, C8B, AGT, CLTC, CFHR2, PF4V1, COLEC11, C1QC, HPX, ERN1, C4BPA, HRNR, MKI67, KRT5, KIF19, ANG, DBH, ORM1, APOA2, APOE, VWF, YWHAZ, MELTF, C8A, SAA2-SAA4, HGFAC, SCLT1, HABP2, PRSS3, ALB, PI16, TAGLN2, SELL, PML, PLTP, HRG, SERPINA1, S100A7, CPN1, CFI, ACTBL2, C1orf56, CETP, C5, APOL1, LYZ, LYPLA2, PF4, AZGP1, FN1, CYP2E1, MASP1, PRKAA1, HBD, HSP90B1, FLG2, CFHR1, PLCH1, APOC1, LRG1, VCL, HBB, PLEK, TLN1, ENO1, ATRN

Column: 41598_2024_51210_MOESM1_ESM.xlsx-Table_S4-Table_S4_The_mean_and_standard_deviation_of_protein_abundance_Log2_in_different_treatment_groups_and_time_points; 41598_2024_51210_MOESM1_ESM.xlsx-Table_S5-Table_S5_The_association_analysis_results_between_proteins_and_clinical_variables_by_multifactor_ANOVA_with_BH_correction
Caption: characteristics at baseline were observed among the chiglitazar, sitagliptin, and placebo treatment groups (Tables **S1**)  Supplementary Information 1
Genes (218): THBS1, C1RL, AFM, GPX3, JCHAIN, APOC1, IGL, NRAP, TPM4, KNG1, C1R, GPLD1, KLKB1, SERPINA6, APOF, TF, SERPIND1, C3, PRG4, CFD, PLG, LYZ, C9, SERPINA4, FGB, SHBG, TNXB, CDC5L, LUM, FN1, GAPDH, FCN3, PLCH1, C4BPA, MASP1, C8B, F9, C7, PON1, FBLN1, PML, VTN, VCL, LYPLA2, GSN, HRG, LGALS3BP, HABP2, IGLL5, DNAAF1, GGH, ECM1, PF4, CFP, CD14, HPX, QSOX1, PI16, IGLL1, RBP4, AMBP, AZGP1, KLLN, PRKAA1, C4B, C1QB, AGT, C1QC, IGFALS, SERPINA10, CA1, LCAT, MYH9, KRT10, ATIC, KRT1, IGF2, TUBB1, SERPINA7, ITIH2, F11, ITIH1, SERPINF2, FCN2, BTD, APOA4, R3HDM2, CLTC, APOB, SAA2, EFEMP1, APOC4, ITIH3, PRDX2, BCHE, C1QA, C1S, TGFBI, LOC102724971, KIF19, CYP2E1, FGA, USP31, ALB, C4BPB, DYNC1LI1, APOA2, APOE, ITIH4, APOA1, PROC, SCLT1, SELENOP, CFI, C8A, C8G, IGFBP3, CPN1, APOL1, LBP, CTTN, HBE1, LPA, ACTN1, FERMT3, TLN1, MASP2, VWF, TAGLN2, KRT9, HGFAC, SERPINC1, CLEC14A, SOD3, MELTF, CFB, SERPINA3, HBD, ATRN, HCN3, PRSS3, C5, CFH, TTR, ORM1, HBA1, CWH43, HPR, F13A1, SERPING1, CLU, ANTXR2, CFHR2, APCS, GC, CD44, CFHR1, HBB, CLK3, KRT36, MST1, ERN1, CP, F5, APOH, MBL2, PROS1, HP, CNDP1, ALDOA, APOM, A1BG, B2M, RAP1B, PIGR, F10, F12, PZP, F2, COLEC11, APMAP, FCGR3A, SERPINA1, POLQ, RBM44, APOD, C4A, C2, F13B, PPIA, ACTBL2, PPBP, S100A8, SAA1, ORM2, SERPINA5, AHSG, DBH, CD5L, SERPINF1, FGG, PON3, STBD1, CLEC3B, CPN2, A2M, APOC3, HYI, FETUB, TDRD7, SAA2-SAA4, SELL, CPB2, PFN1, C6, MKI67, LRG1, PGLYRP2
